Paper: PMC4962987
Source: Rummagene, which extracts columns of genes from supplementary tables. Genes are given as human symbols even where the study used another organism, and not in the table's order.

Column: pntd.0004834.s002.docx-0-Unnamed_0
Caption: reported as able to inhibit cysteine protease family enzymes, we evaluated 39 synthetic flavonoids (**S1**)  Structure of chalcones modified on ring B (cluster I) and its inhibition percentages in FhCL1 and FhCL3.% inh.: percentage of inhibition at 10 μM dose. Values represent means ± SE. n = 2. R: represent B ring.(DOCX)  Click here for additional data file
Genes (14): BBS9, C6, SUPT20H, C5, C7, C3, NUCLEOLIN, C2, C12orf57, POLR3H, PLAC8, C4A, TBL1XR1, C9
